Paper: PMC10588107 (part 6 of 6)
Gene lists read by software from the paper's tables and supplementary files (Rummagene). Names were converted to human gene symbols, whatever the organism studied; row order is not kept.

Column: 12915_2023_1728_MOESM1_ESM.xlsx-TableS1-Unnamed_125
Genes (42): NOS3, PRSS3, CYP2S1, EFNA5, EMP3, PTGDR2, SLC44A2, STAT4, TNNI3, S100B, SLC38A5, PCSK5, NLRP11, NOSTRIN, ROPN1, SAT2, ATP5IF1, TCF7, PTPRD, TAC1, RNASE6, SMTN, NOP16, SLC25A48, RAB33A, NBEA, PTPRF, TMPRSS11B, FCRLA, HNRNPA0, SV2B, STXBP6, RPL18, SFRP5, TMEM176B, PACSIN1, MYLK, PDPN, TYMP, GPRC5B, KCNK16, SNRPD3

Column: 12915_2023_1728_MOESM1_ESM.xlsx-TableS1-Unnamed_126
Genes (42): NOSTRIN, DNASE1L3, SCD, CD28, NOTCH4, TYMS, NR1H4, CA1, PCLO, OLR1, RNF128, PODXL, PYGL, RUNX3, ROPN1L, SI, TNNT2, SYTL2, RPL21, SNRK, GRIA2, PIRT, NOS3, NHERF1, DNAAF5, NCR1, NCALD, STPG4, TMEM59, TCEAL9, SNRPG, S100B, SLC46A2, RGS1, HOXA5, GSN, TMPRSS11D, GUSB, SVIL, F13A1, RGMB, EFNB1

Column: 12915_2023_1728_MOESM1_ESM.xlsx-TableS1-Unnamed_127
Genes (41): TSC22D1, PCP4, TMPRSS11E, NPR1, TGM2, RUNX3, RNF186, NOSTRIN, YBX3, THBS2, DNAH6, RPL26, NOTCH4, SLC25A48, S100A11, SRGN, INMT, LDB2, TPI1, SDC2, FKBP11, RARRES1, PPL, HPCAL1, CD28, RGR, TENM4, PYGM, RSBN1L, EFS, OPN3, EGFL7, SUN5, SOD1, SPRR1B, HLA-C, CD24, HADH, NDNF, OSBPL10, PRRC2C

Column: 12915_2023_1728_MOESM1_ESM.xlsx-TableS1-Unnamed_128
Genes (38): SCD5, HSD11B2, GYG1, PPL, NEFM, TOR1B, TMEM45A, TST, NR1I3, PAPOLA, SLURP1, ELOF1, QKI, ITM2B, TFAP2D, ORM1, STAB2, TBC1D23, PCSK2, PRXL2B, EGFL7, S100A4, LRATD1, TPM1, PLCD4, NPR1, NRP2, SPP1, RPL13A, SLC46A2, NOTCH4, RSPH1, RPL27A, S100B, RPL3, SEC16B, HAMP, TMEM176A

Column: 12915_2023_1728_MOESM1_ESM.xlsx-TableS1-Unnamed_129
Genes (37): HUNK, MRC1, SCP2D1, NRP2, UBB, RPS12, PDE1A, FLI1, OIT3, SERF1A, HEPACAM2, ELOVL1, S100A8, RPL31, NPR1, THEMIS, TBPL1, SNRPD3, SLURP1, TNFAIP2, FAM161A, TYMP, RASD1, ITM2C, NMB, SPRR1B, PTPN3, FUT4, PLCE1, PDCL2, ORM2, SMIM30, SPTSSB, HLA-A, TMEM176B, SCP2, STARD4

Column: 12915_2023_1728_MOESM1_ESM.xlsx-TableS1-Unnamed_130
Genes (35): TEK, OSMR, ADH1A, TLE4, UQCR10, RASSF6, HOPX, ELP4, FCER1G, HYAL2, SELENOP, NEUROD1, USP6NL, NOS1, RPS19, RPL34, OIT3, REG4, NRP2, HLA-B, PLCXD2, TCEAL9, TMEM205, TUBB, RPS2, TCP11, PET117, PALMD, SNRPF, HLA-A, JUP, SAMSN1, SYCN, LAD1, HSPD1

Column: 12915_2023_1728_MOESM1_ESM.xlsx-TableS1-Unnamed_131
Genes (37): PNCK, RETSAT, TACSTD2, RPL36, THSD1, VASN, PHAX, TST, SNU13, TOX, SLPI, UQCR11, PLOD2, SPTSSB, RPS23, TMEM50A, ATP5F1B, HLA-C, RPSA, STMN2, LNX1, EML1, HLA-B, IFFO2, TCEAL9, OIT3, SCIMP, SLC25A31, FLT3, CA2, P2RY6, DYNLT2B, TIGIT, RASSF8, SOD1, PALMD, INS-IGF2

Column: 12915_2023_1728_MOESM1_ESM.xlsx-TableS1-Unnamed_132
Genes (39): TYRO3, SLFNL1, TRPM3, PCDH12, ATP5IF1, SPNS3, NPTXR, S100A9, RPSA2, SERPINH1, IFITM2, FOS, LRP1, PNISR, ZFP36L2, ALDH3A1, RGS6, UQCRB, TEX29, KLHDC8A, CIBAR2, ST6GAL1, CRIPTO, PLXNA2, TIE1, EML6, HLA-DRB5, SELENOP, SOCS2, NKX2-2, PALMD, HLA-C, SARS1, VCPKMT, RNPC3, VCAM1, RPL37, PIN4, THRSP

Column: 12915_2023_1728_MOESM1_ESM.xlsx-TableS1-Unnamed_133
Genes (35): IFT122, SMC1B, PDGFB, FTL, TSHZ2, SFRP5, ITM2A, SPINT2, MARCKS, SREBF1, UBD, NPY, PNCK, RPS2, PPIL2, GRAMD2A, S100G, EPB41, RTKN, HLA-DRB5, PNMA8A, ATP5MC3, TEX36, TJP1, RHOU, RPL37A, UQCRFS1, PCSK1, SYCN, SARS2, VIT, PCDH12, TM4SF20, PCF11, SERPINB9

Column: 12915_2023_1728_MOESM1_ESM.xlsx-TableS1-Unnamed_134
Genes (34): TP63, NRGN, THRSP, PPP2R5A, XDH, PDPN, VGLL1, SRP14, PCSK2, SERPINB9, PCDH12, UQCRH, TM4SF1, RPL38, POU4F1, FXYD5, PCOLCE2, S1PR5, SLAMF7, LGMN, ATP5PF, RILPL1, PPP1R14C, TUBA1B, SCP2, IMMP1L, TUBB4A, SLBP, EPB41L4A, CATSPERZ, PDGFB, UNC5D, SMCP, GSN

Column: 12915_2023_1728_MOESM1_ESM.xlsx-TableS1-Unnamed_135
Genes (34): TMEM190, SLC10A1, SEC11C, PDLIM7, INSM1, PRIM1, TCEAL9, ISL1, PLAC8, PDPN, PPP1R1B, ZFAND2A, EPHA8, SMIM24, RIN2, DNAAF11, SLAMF9, GM2A, TMEM88, TSPAN1, PPP1R3B, TM4SF20, PEMT, VMO1, RPL4, NRIP3, TUBB4B, SCD, UQCRQ, SLC34A2, SSRP1, PDGFB, TNIP3, VAT1L

Column: 12915_2023_1728_MOESM1_ESM.xlsx-TableS1-Unnamed_136
Genes (34): TMEM97, PRKAR2B, PID1, NRN1, EPHB2, SLC11A1, PLEC, SEC14L5, TIPE1, LRRTM3, SLC2A2, RPL12, LRRC74B, TUBB, SLC35D2, PLAC8, GMFG, XBP1, PDPN, SLC17A7, ATP5MK, PROM1, PPP1R9A, PTGER3, RPL7, JUN, SYF2, TP63, SOHLH1, SERPINA4, TSPAN8, RPP25, ZNF23, NKX6-2

Column: 12915_2023_1728_MOESM1_ESM.xlsx-TableS1-Unnamed_137
Genes (34): ZNF385B, SLC41A2, JPH3, EPN2, FTL, KDM1A, NRSN2, TMBIM6, SERINC5, PRR15, TSPAN1, MRAP2, PLEK2, PECAM1, NLGN3, MEIG1, SLC17A6, PLAAT3, ZG16B, GNAI2, SLC15A3, PDGFB, TSTD1, ATP5F1A, TSACC, RPLP2, TXNL4A, PSMA1, PLVAP, PQBP1, SORD, TMEM176A, PLEC, SLPI

Column: 12915_2023_1728_MOESM1_ESM.xlsx-TableS1-Unnamed_138
Genes (34): RPS11, TSPAN13, SPTBN1, PLAAT3, PLVAP, TSC22D4, TMEM176B, LCK, PLP2, NTNG1, TMSB4X, KLRG1, VWC2L, RXRG, SLC37A2, EPS15, PRMT2, SLC2A1, SGK1, HLA-DRA, TSPAN8, NNAT, PRRT2, SLC6A19, UTF1, GPX1, ATP5F1B, PLAC8, PODXL, TTR, SPA17, KHK, RSPH14, PSMC6

Column: 12915_2023_1728_MOESM1_ESM.xlsx-TableS1-Unnamed_139
Genes (33): KLC1, ZFP42, SLC34A3, SLC7A9, TSPAN14, SHC4, RPS13, ATP5F1C, VAMP8, LMX1A, POSTN, ERC1, SAXO2, SULT1A1, NSG2, PROX1, PUM1, PODXL, SASH1, POLE3, NXPH1, TSTD1, PLEC, SPAG6, GRN, SLC7A7, VSIG2, POU3F4, ZNF662, PTK7, MTSS1, SELL, TSPAN7

Column: 12915_2023_1728_MOESM1_ESM.xlsx-TableS1-Unnamed_140
Genes (32): NXPH4, HMGA1, RPS17, POLE4, SLCO2B1, ZFPM2, POSTN, ATP5IF1, SHD, NR2F6, UBE2J1, TTR, SEMA4G, PPP1R1A, TXNIP, PRPH, KRT19, ZNF710, RBMX2, PRKCH, SMIM24, SEC14L3, SLC35A4, TAT, PLVAP, ATP5F1D, ALDH1A3, MAFB, SPATA12, RAB15, RPLP1, ERLIN2

Column: 12915_2023_1728_MOESM1_ESM.xlsx-TableS1-Unnamed_141
Genes (34): PRUNE2, NCALD, ZFP42, POLR3K, AQP3, RELL1, PODXL, PRRG2, ATP5IF1, SPATA18, PROCR, TCEA3, SHISA4, OPRM1, SERTM1, ABCA7, EZR, VSIG2, USP48, SLC35H1, VIM, KRT7, SPIB, PLEKHB1, RASGRF1, TUBB4B, ZNF385D, TFR2, WFDC2, MXRA7, RPS19, MT1A, SNX20, PRKCH

Column: 12915_2023_1728_MOESM1_ESM.xlsx-TableS1-Unnamed_142
Genes (33): ATP5MC1, HVCN1, MT1B, LRMDA, STAB1, TKFC, VAC14, POSTN, SLC46A3, SPATA19, ADAM28, DEPP1, STEAP1, RNF10, ZDHHC3, PROCR, PON3, LARP1, THY1, PROX1, METTL25B, RBFOX3, F11R, PTK2B, PLPP4, TMEM212, OXR1, RPS21, VWF, SH3BGR, URI1, PTGER3, SIRT2

Column: 12915_2023_1728_MOESM1_ESM.xlsx-TableS1-Unnamed_143
Genes (34): APOE, YBX2, RPS16, CDKN3, SLC12A2, MT1E, RPS24, PPIA, WDR89, RNF38, F2R, SH3BGRL, ELAPOR1, SULT1B1, ZFP42, LDB1, SLC51B, PLPP4, PRKCH, SYK, PROX1, SPATA20, PTGDS, TM4SF4, TUBA1B, ATP5MC3, PYY, PTPN11, MZB1, PACSIN1, HP, RGS10, NECAB1, CLTC

Column: 12915_2023_1728_MOESM1_ESM.xlsx-TableS1-Unnamed_144
Genes (30): RPL11, RASGRF1, CFAP251, TM4SF5, RGS12, SLC15A5, YWHAH, SPATA24, RPS26, KLKB1, FAM117A, LDHA, PTPRB, TMIGD1, ATP5MF, PTGDS, MT1F, ZNHIT2, SLC5A1, TGFBR1, RESP18, PPIF, NEUROD1, PROCR, IFIT3, PRKCQ, PARM1, PSAP, TENT5C, SLC1A1

Column: 12915_2023_1728_MOESM1_ESM.xlsx-TableS1-Unnamed_145
Genes (29): RAMP3, YJU2, SLC25A13, RHBDL1, RB1CC1, PROX1, NMRK1, LFNG, RTN1, FAM178B, SLC44A1, PTPRB, ZBTB7A, MT1G, ZMYND10, PAX2, NEUROG3, RPS27A, MUC3A, ATP5PD, TLR2, TM7SF2, SLC5A9, SPATA3, RPL17, ZNRF4, CDKN3, TONSL, PRG4

Column: 12915_2023_1728_MOESM1_ESM.xlsx-TableS1-Unnamed_146
Genes (30): RPS23, RBFOX3, NAPSA, RASGRP3, RAMP3, ZCCHC24, TLR4, RGPD4, PTGDS, KLKB1, RND2, CIP2A, MT1H, MT-ATP8, FAM20A, IFI30, SMCO3, PSME2, SCG3, LGALS2, SLC7A2, RPL21, SLC6A19, TMEM97, PAX6, RPS3, FYB1, SPATA33, UGDH, ATP5PF

Column: 12915_2023_1728_MOESM1_ESM.xlsx-TableS1-Unnamed_147
Genes (30): RPL22, RERE, TNF, NKX2-2, SPATA4, PTPRB, ZEB2, PMEL, SNX1, NTPCR, SLC7A7, RASGRP3, RASIP1, ATP5PO, FAM219B, PTRH1, RGS4, SH2D1A, SCRG1, XDH, MT2A, MT-ND4L, SLC7A8, CAPS, LITAF, TP53INP2, PCBP3, IFITM3, ROBO1, MUC3A

Column: 12915_2023_1728_MOESM1_ESM.xlsx-TableS1-Unnamed_148
Genes (29): XPNPEP1, RAMP3, TTC36, RPL23, SCGB2A1, CCDC170, PCF11, NKX6-2, RPS5, NAPSA, SMIM1, RESP18, RAB27A, SLC1A2, ROBO2, SNX22, FAM227A, ADGRE5, SMIM3, TMPRSS6, TREM2, GYG1, OXLD1, SPATA46, LPAR6, MT-ND5, RASIP1, RBP7, RPS4X

Column: 12915_2023_1728_MOESM1_ESM.xlsx-TableS1-Unnamed_149
Genes (28): CBY2, PLAAT4, RPH3A, RBP7, RPS7, SLC25A47, XPNPEP2, RASGRP3, TCP1, FBLN5, ATP5MJ, LRP5, SMIM24, SOX10, SKAP1, NKX6-1, ANKRD36C, RGCC, PMEL, TTR, RPL34, RAB31, SCGN, RGS17, ADGRF5, PCP4L1, TREML4, CIP2A

Column: 12915_2023_1728_MOESM1_ESM.xlsx-TableS1-Unnamed_150
Genes (26): RGCC, RASIP1, SOX8, RAB32, PDX1, CD58, MT1M, FBLN7, UCP2, RGS7BP, LSM14B, SH3GL2, TYROBP, AFDN, NPY, SMOC1, SNTA1, ZNF264, ADIPOQ, SPINK2, RUNX1T1, RGS5, RPS8, RPL39, PCSK2, PLAAT4

Column: 12915_2023_1728_MOESM1_ESM.xlsx-TableS1-Unnamed_151
Genes (26): SAMD11, TCP1, PDE1A, RGS5, MS4A8, RARRES2, SLC30A8, RPL39L, ST18, MT1X, RHBDD2, UGT1A1, RPSA, NTRK1, SPRY4, LYPD8, SELENOM, RBP7, UCP2, KRT72, CKMT1A, SPZ1, WASHC1, FBN2, RNASE1, SNTB2

Column: 12915_2023_1728_MOESM1_ESM.xlsx-TableS1-Unnamed_152
Genes (27): LZTS2, RNASE1, ADIPOQ, PIGV, CKMT1B, STRA8, VDR, SELENOM, MEP1A, STARD5, RIMS3, RBP1, WASHC1, STK32A, SOX12, TAGLN3, SLC38A5, SLCO3A1, AQP1, RGCC, MT2A, RPL7, SATB1, S100B, RND1, VSIG4, PDE4A

Column: 12915_2023_1728_MOESM1_ESM.xlsx-TableS1-Unnamed_153
Genes (27): SULT1B1, RCL1, RGS5, SYT11, TRA, CAVIN1, RPS27A, MAP2K1, MUC3A, RIN1, IRF8, PARD6A, SYCP1, SCN2B, ROBO4, TENT5C, SPRED2, YARS1, PDP1, RND1, KRT72, SCRG1, SLF2, WT1, CFAP251, FDFT1, TCF12

Column: 12915_2023_1728_MOESM1_ESM.xlsx-TableS1-Unnamed_154
Genes (29): MEP1A, RHOB, PIANP, FDXR, ROBO4, SNU13, TATDN1, RRM1, WTAP, PMEL, CDH5, SYCP3, THY1, RPRM, TMEM100, TMPRSS6, YARS1, SYNDIG1, PIK3IP1, PARD6A, DNAAF11, MAP4K4, ITGAM, RNASE1, SEMA3A, PDCD1, RIT2, CXCL5, SDC4

Column: 12915_2023_1728_MOESM1_ESM.xlsx-TableS1-Unnamed_155
Genes (25): PITX1, SYNGR1, TUBB, IL5, PAX4, MARCKS, RPRM, SEC61B, ITM2B, TGM2, TAF7L, S100A10, TENT5A, FES, YJU2, TM7SF2, DNAI7, TRIB2, RNF220, SEMA3F, RHOQ, S100A11, RND1, ZHX2, PIR

Column: 12915_2023_1728_MOESM1_ESM.xlsx-TableS1-Unnamed_156
Genes (22): PITX2, S100A10, RNPC3, CEMIP2, TCP11, TMEFF2, MARCKSL1, SEMA4D, RRAD, CDH1, S100A13, FGD2, SERPINH1, TM4SF20, TM4SF4, ROBO4, TANC1, PAX6, SDCCAG8, LAPTM5, TSC22D1, SOCS2

Column: 12915_2023_1728_MOESM1_ESM.xlsx-TableS1-Unnamed_157
Genes (26): SDHD, SCARF1, SERP2, TMEM125, TBC1D16, RRP15, FYN, RORA, PLCB4, G6PC1, ABCG2, S100A13, FGFR3, GRAMD2A, RAPH1, RPRM, MCFD2, UCP2, PCSK1N, AKR1A1, TEKT1, TSPAN7, TERF1, TMEM144, LGALS3, SLC25A4

Column: 12915_2023_1728_MOESM1_ESM.xlsx-TableS1-Unnamed_158
Genes (18): TRAT1, CAVIN2, PNOC, TEC, S100A10, SERBP1, TMEM151A, SCARF1, SH2D7, VXN, POLR2K, TESMIN, RYR2, TMEM38B, RSU1, SPARC, MEX3B, PCSK2

Column: 12915_2023_1728_MOESM1_ESM.xlsx-TableS1-Unnamed_159
Genes (22): THEM6, TUBB4A, SELE, SACS, FLNB, S100A13, EHD4, CAVIN2, ANTKMT, TMEM278, SRM, RASA4, SERTAD1, TEX101, SLC17A6, PTGDR2, MFNG, TMEM86B, SCD, LSP1, S100A6, POU2F2

Column: 12915_2023_1728_MOESM1_ESM.xlsx-TableS1-Unnamed_160
Genes (19): SAA1, SLC9A9, TIAM1, LST1, RIMS1, PRKCB, MGAM, TEX15, TMEM97, TREH, SAFB, SCARF1, SELE, SHMT2, SEMA3D, DMAC2, IL2, FLOT2, SRXN1

Column: 12915_2023_1728_MOESM1_ESM.xlsx-TableS1-Unnamed_161
Genes (18): TMSB10, SIN3A, FLRT3, MIA, SLCO4A1, PRKCD, METTL25B, SSR2, TSPAN13, SAA2, SAFB2, CAMK4, CAVIN2, SEMA3D, TMCC3, BABAM1, SEMA7A, RASA4B

Column: 12915_2023_1728_MOESM1_ESM.xlsx-TableS1-Unnamed_162
Genes (18): SCG2, SGK1, SELE, CIMIP4, SUB1, TMEM108, MPZL1, SEMA7A, TSPAN8, SAA4, FLYWCH2, ENG, PRKCG, SKP2, TMSB4X, SCAMP1, IL2, SLIT2

Column: 12915_2023_1728_MOESM1_ESM.xlsx-TableS1-Unnamed_163
Genes (19): SEMA3D, SLC35B3, SCGB2A1, SCN9A, LY6E, TMEM132C, FMOD, SLC2A1, SLITRK2, TEX35, TTR, SCN1A, PSD3, SGK1, TCEAL9, MRFAP1, RASGRF1, ESM1, TNFAIP6

Column: 12915_2023_1728_MOESM1_ESM.xlsx-TableS1-Unnamed_164
Genes (18): DST, TMEM132E, SCN2B, SCGN, PTPN3, TNK2, GASK1B, SLC2A1, SLC35D1, TGFBI, FNBP1, UGT3A1, TFAP2C, SNCG, SDSL, SEMA7A, SLC38A5, IGLL1

Column: 12915_2023_1728_MOESM1_ESM.xlsx-TableS1-Unnamed_165
Genes (21): TRAF4, SGK1, SLCO4C1, TMCO2, TIMP1, BUD23, IL2RB, SLC38A5, SCN8A, SLC7A5, SORBS2, SEC14L2, MTA1, TMEM229A, GARRE1, VPS26B, RBP4, SH3GL2, MARCO, FNBP1L, PTPN4

Column: 12915_2023_1728_MOESM1_ESM.xlsx-TableS1-Unnamed_166
Genes (17): PTPRO, SERPINA3, TMED9, SLC2A2, SPHKAP, NHERF2, SHANK3, GASK1B, TMEM229B, SLC7A5, MTCH1, RBM39, TMCO5A, FOXJ2, SNX6, VTN, SCRG1

Column: 12915_2023_1728_MOESM1_ESM.xlsx-TableS1-Unnamed_167
Genes (20): SPOCK1, PVALB, NHERF2, MTIF3, SLC2A1, TMEM247, FPGT, KLRK1, GNG11, TMEM65, XPNPEP2, COX14, RNF130, SFSWAP, MPEG1, TNFRSF12A, TRIM59, SERPINA4, STXBP5, SPG21

Column: 12915_2023_1728_MOESM1_ESM.xlsx-TableS1-Unnamed_168
Genes (16): SERPINB8, IL21R, TSPAN2, FRAT1, RAB15, ZDHHC12, SPTB, TMEM53, MTTP, SSBP1, SLC38A5, TPT1, ADGRF5, SGIP1, CNOT12, SLCO1C1

Column: 12915_2023_1728_MOESM1_ESM.xlsx-TableS1-Unnamed_169
Genes (20): STARD7, TNP1, DMAC2, LAT, TSC22D1, SLC7A5, TFCP2L1, TTLL7, SOX18, TRIM24, RAB26, ROBO2, SERPINC1, ZNF586, HSPA1B, ST6GALNAC3, FRMD8, MYT1, SLCO1C1, SHISA2

Column: 12915_2023_1728_MOESM1_ESM.xlsx-TableS1-Unnamed_170
Genes (19): TSPAN7, DST, NELFB, SOX7, RAB3B, SERPINE1, SOX18, ID3, AADAC, TNP2, TRIM54, TAGLN3, SLC11A1, STK38, TUBA1C, NHERF2, TUBB, FSTL4, JCHAIN

Column: 12915_2023_1728_MOESM1_ESM.xlsx-TableS1-Unnamed_171
Genes (19): IER3, SUPT4H1, TUBB3, NEO1, TRB, SOX7, RAMP3, SERPINF1, TSEN54, TENM2, RRAGB, EFCAB14, FSTL5, SLC12A5, TPPP2, SPARC, MSRB1, TUBB6, PRXL2A

Column: 12915_2023_1728_MOESM1_ESM.xlsx-TableS1-Unnamed_172
Genes (18): NAPSA, ANTKMT, IFITM2, UCMA, TERF2, NEUROG3, TBC1D13, FUBP3, SLC17A6, KLHL6, FCSK, SPARCL1, SF3B5, SLCO1C1, SPARC, UGT8, TSPAN4, RELN

Column: 12915_2023_1728_MOESM1_ESM.xlsx-TableS1-Unnamed_173
Genes (17): TMEM163, SOX18, SFN, TSACC, SPARCL1, UGDH, SPNS2, IGFBP7, THRSP, TSPAN9, SALL2, RGMA, FCSK, FURIN, SLC17A7, NONO, NPC2

Column: 12915_2023_1728_MOESM1_ESM.xlsx-TableS1-Unnamed_174
Genes (18): SIRPA, FUT9, WWP2, UQCRB, LAIR1, TMEM33, PLAC8, SLC1A1, RHOH, SPNS2, TIMP3, RGS10, SOX7, JCAD, MYORG, NUMBL, TTC38, SRGN

Column: 12915_2023_1728_MOESM1_ESM.xlsx-TableS1-Unnamed_175
Genes (19): NUP88, RGS17, SLC16A7, SPARC, VIPR2, MYORG, LY6S, FXYD2, UPP1, PLD4, SLC30A9, SRPX, PRDM1, SCD5, TNFSF13, SRGN, YBX1, TJP2, TSKS

Column: 12915_2023_1728_MOESM1_ESM.xlsx-TableS1-Unnamed_176
Genes (19): SLC32A1, IRAG2, TMEM117, OAT, PRXL2A, MCEMP1, VLDLR, TOMM34, SPARCL1, RGS7BP, TSSK1B, CYP51A1, WSCD1, STAB1, SLC38A2, SRPX, PRDX5, LYVE1, FXYD6

Column: 12915_2023_1728_MOESM1_ESM.xlsx-TableS1-Unnamed_177
Genes (19): TSSK2, H3-3B, RORA, LYVE1, TMEM47, SEMA5A, VPS8, TRAF3IP2, OSBPL5, STAB1, GABPA, STAB2, PRKCD, PRF1, SLC36A4, CARS1, SPNS2, SNRPA, ZCCHC24

Column: 12915_2023_1728_MOESM1_ESM.xlsx-TableS1-Unnamed_178
Genes (19): TSSK3, SLC66A2, SLC6A17, P4HB, STAB2, TRAFD1, TMPRSS7, ECRG4, SRGN, LTB, SLFN12L, SOD2, PSAP, WDR91, TBX1, GABRB2, ZDHHC9, RORB, MCAM

Column: 12915_2023_1728_MOESM1_ESM.xlsx-TableS1-Unnamed_179
Genes (19): RPRML, RSRP1, PSMB8, SP110, AFDN, TSSK6, SRPX, WSCD2, TBX1, SFTPA1, TPO, GABRG2, PAPSS2, TROAP, SNORC, ZEB2, PYHIN1, TCF15, MT1A

Column: 12915_2023_1728_MOESM1_ESM.xlsx-TableS1-Unnamed_180
Genes (17): SLC8B1, LY6D, PLTP, THEMIS, APLP1, PTPN18, ZFHX3, TSPAN6, TRIOBP, GADD45G, TEK, TCF15, SPP2, STAB1, PARD3B, MT1B, SCAMP1

Column: 12915_2023_1728_MOESM1_ESM.xlsx-TableS1-Unnamed_181
Genes (17): MT1E, NR1I4, RTL8A, TUBG1, GALNT5, TEK, SGCB, SLC66A2, SH2D2A, STAB2, RAC2, SPOCK3, SPRYD7, TGFBR2, SCN2B, PCYOX1L, TSKU

Column: 12915_2023_1728_MOESM1_ESM.xlsx-TableS1-Unnamed_182
Genes (17): MME, TBX1, SLC8B1, RGS2, RTL8B, MT1F, TUBG2, TULP2, STEAP3, THBD, PDE7A, TSPAN2, GAP43, CRYAB, TGFBR2, ST8SIA3, SCN8A

Column: 12915_2023_1728_MOESM1_ESM.xlsx-TableS1-Unnamed_183
Genes (17): THBD, CSRP1, SIRPG, PDLIM1, THSD1, TCF15, GATA2, SGK3, TTYH2, TXN, SVIP, SCRT1, TFEB, MT1G, STMN2, TMEM100, S100A4

Column: 12915_2023_1728_MOESM1_ESM.xlsx-TableS1-Unnamed_184
Genes (18): CEMIP2, PGAM1, USH1G, TFEB, WDR5, MT1H, THSD1, TGFBI, CTNNA3, SLA2, S100A6, TXNDC12, GFRA1, TEK, STX1A, SIAH1, SEMA3E, TIE1

Column: 12915_2023_1728_MOESM1_ESM.xlsx-TableS1-Unnamed_185
Genes (16): FEZ1, ZMYND19, TIMP3, TGM2, SHISA6, SYNE1, GLDN, SAMHD1, PGK1, UNKL, STAT4, TGFBR2, MSH5, TPGS1, UST, TIE1

Column: 12915_2023_1728_MOESM1_ESM.xlsx-TableS1-Unnamed_186
Genes (14): TC2N, TIMP3, SHISA8, ZNRF4, TIMP1, GATM, SYNPR, THBD, UQCRB, TM4SF1, SAT1, SIX2, VAT1L, PGM2L1

Column: 12915_2023_1728_MOESM1_ESM.xlsx-TableS1-Unnamed_187
Genes (15): SHISA9, TOX, UQCRH, THSD1, GPM6B, SYT5, CASP3, DISP3, ZEB2, PIGR, UQCC3, TMEM109, ZPBP2, TM4SF1, TMEM100

Column: 12915_2023_1728_MOESM1_ESM.xlsx-TableS1-Unnamed_188
Genes (15): SH3BGRL3, TSPAN8, TMEM100, PISD, NCKAP5, BUD23, TMEM176A, MT1M, TAC1, TIE1, SIX3, VWA5A, SHOX2, LRATD1, ZAP70

Column: 12915_2023_1728_MOESM1_ESM.xlsx-TableS1-Unnamed_189
Genes (13): TMEM176B, TIMP3, SHISA5, TSPAN8, LRATD1, PDE4B, MZB1, WEE1, ATP5F1C, USHBP1, SLC12A5, MT1X, TCEAL3

Column: 12915_2023_1728_MOESM1_ESM.xlsx-TableS1-Unnamed_190
Genes (15): VCAM1, USHBP1, IRGC, PRR5L, SLC16A1, DISP3, PKP1, TM4SF1, YIPF4, MT2A, TCEAL5, ATP5IF1, SLC25A34, TNFSF14, AATF

Column: 12915_2023_1728_MOESM1_ESM.xlsx-TableS1-Unnamed_191
Genes (15): TUBA1B, SIGLEC8, YPEL1, VCAM1, QDPR, TCEAL6, NUPR2, PLXNB1, SLC43A2, VEGFC, SLC17A6, TMEM100, ATP5MF, RTL5, PDGFB

Column: 12915_2023_1728_MOESM1_ESM.xlsx-TableS1-Unnamed_192
Genes (14): RTL5, TESC, PDCD1, VWA1, SMPDL3A, TSPAN8, TUBA4A, TMCO5A, YRDC, TMPRSS6, POC1A, QKI, SLC17A7, VEGFC

Column: 12915_2023_1728_MOESM1_ESM.xlsx-TableS1-Unnamed_193
Genes (13): TYW3, RNF220, TCIM, USHBP1, PPIB, SPI1, VWF, SMAD9, POLR2K, TFF3, SLC22A15, ZBTB39, VWA1

Column: 12915_2023_1728_MOESM1_ESM.xlsx-TableS1-Unnamed_194
Genes (15): TSLIG1, SRGN, GMPPA, SCD5, MCUB, POLD4, UGP2, WFDC1, TH, TSSK1B, PPP1R14B, VCAM1, VWF, SLC36A1, TMEM268

Column: 12915_2023_1728_MOESM1_ESM.xlsx-TableS1-Unnamed_195
Genes (13): TMEM130, SLC5A7, DIPK2A, GNAO1, CA2, ZFYVE21, VEGFC, PPP2CA, UGT2B4, XDH, SOCS2, WFDC1, SEPTIN4

Column: 12915_2023_1728_MOESM1_ESM.xlsx-TableS1-Unnamed_196
Genes (14): SEPTIN7, TAGLN2, POU2AF1, SPOCK3, VWA1, XDH, ZNF280A, GNB4, UGT2B7, PPP4R2, INSYN1, CA4, TMEM179, CD24

Column: 12915_2023_1728_MOESM1_ESM.xlsx-TableS1-Unnamed_197
Genes (13): TALDO1, EXOC3L1, STMN1, VWF, PRADC1, CA4, VAMP5, SORL1, MAJIN, SPTY2D1, ZNF652, TMEM191C, GNG10

Column: 12915_2023_1728_MOESM1_ESM.xlsx-TableS1-Unnamed_198
Genes (11): ZSCAN29, MAP3K20, TMEM59L, SRGAP1, WFDC1, VIM, EXOC3L1, PRAP1, SYT11, GNG2, PTPRC

Column: 12915_2023_1728_MOESM1_ESM.xlsx-TableS1-Unnamed_199
Genes (10): SRGAP3, SRD5A1, TMSB10, GPD2, PRDX1, TMEM91, MCUB, ZSWIM3, TALDO1, XDH

Column: 12915_2023_1728_MOESM1_ESM.xlsx-TableS1-Unnamed_200
Genes (10): TUBA1A, TRIP11, OBI1, PRDX2, ATP5PD, SST, TMSB4X, PXK, CA4, GPR149

Column: 12915_2023_1728_MOESM1_ESM.xlsx-TableS1-Unnamed_201
Genes (10): EXOC3L1, PROM1, SUSD4, YWHAQ, TRO, GPR37, TSPO, SURF1, OBI1, FTL

Column: 12915_2023_1728_MOESM1_ESM.xlsx-TableS1-Unnamed_202
Genes (9): SV2B, TBCC, GPR88, PSMA3, HPRT1, TUBB3, CA2, TYROBP, SHISAL1

Column: 12915_2023_1728_MOESM1_ESM.xlsx-TableS1-Unnamed_203
Genes (8): SYN1, PTMA, IL5, MAP3K20, RASGRP3, UCP2, GPRASP2, POLR2K

Column: 12915_2023_1728_MOESM1_ESM.xlsx-TableS1-Unnamed_204
Genes (7): QKI, SYNPR, TDRP, VEGFA, GPRC5C, PTPRF, VGF

Column: 12915_2023_1728_MOESM1_ESM.xlsx-TableS1-Unnamed_205
Genes (7): VSNL1, PTPRS, SCD, VIM, GPSM1, P2RY14, SYT13

Column: 12915_2023_1728_MOESM1_ESM.xlsx-TableS1-Unnamed_206
Genes (6): DYNC2I1, TERF1, SYT7, QSOX1, TERF2IP, GPSM2

Column: 12915_2023_1728_MOESM1_ESM.xlsx-TableS1-Unnamed_207
Genes (6): R3HDM4, ZAP70, SDC1, GPX8, ZCCHC12, TACR1

Column: 12915_2023_1728_MOESM1_ESM.xlsx-TableS1-Unnamed_208
Genes (6): TCEAL3, RAB15, TGFBR3, ZFP36, GREB1L, ZCCHC7

Column: 12915_2023_1728_MOESM1_ESM.xlsx-TableS1-Unnamed_209
Genes (6): SEC61A1, ZYX, TH, ZNF445, RABEP1, GRHL1

Column: 12915_2023_1728_MOESM1_ESM.xlsx-TableS1-Unnamed_210
Genes (5): TMEM37, ZIC1, TIMELESS, GRIK3, RANBP3

Column: 12915_2023_1728_MOESM1_ESM.xlsx-TableS1-Unnamed_211
Genes (5): GRIN2C, TMEM132D, RAP1GAP2, SEMA6D, ZMYND11

Column: 12915_2023_1728_MOESM1_ESM.xlsx-TableS1-Unnamed_212
Genes (5): RAP2B, TSPAN1, TMEM163, GRIN3A, GSR

Column: 12915_2023_1728_MOESM1_ESM.xlsx-TableS1-Unnamed_213
Genes (5): TRH, CKMT1A, GSTP1, FUT4, RBFOX2

Column: 12915_2023_1728_MOESM1_ESM.xlsx-TableS1-Unnamed_214
Genes (6): VAT1L, RBM10, CKMT1B, TRIM9, SIGLEC5, GTF2IRD1

Column: 12915_2023_1728_MOESM1_ESM.xlsx-TableS1-Unnamed_215
Genes (6): TSHB, SLAMF6, CXCR2, GTF3A, TAC1, RBM22

Column: 12915_2023_1728_MOESM1_ESM.xlsx-TableS1-Unnamed_221
Genes (5): SPIB, RIN3, TLR2, ZDHHC22, HACD4

Column: 12915_2023_1728_MOESM1_ESM.xlsx-TableS1-Unnamed_223
Genes (5): KITLG, HEY1, TLR9, RNASE1, SPN
